Paper: PMC5079676
Gene lists read by software from the paper's tables and supplementary files (Rummagene). Names were converted to human gene symbols, whatever the organism studied; row order is not kept.

Column: kaup-12-10-1208889.nxml--GENE_human
Caption: controls that our algorithm retrieved as the bona fide ARE-genes in NQO1 and HMOX1 (**Table 1**)  Putative Antioxidant Response Elements (AREs) in the promoter regions of autophagy genes with a relative score higher than 80%. The table also shows the max score and the localization in the human genomeSQSTM1CALCOCO2ULK1ULK2ATG2BATG4CATG4DATG5ATG7GABARAPL1ATG9BATG10ATG16L1WIPI2LAMP1AMBRA1NQO1HMOX1
Genes (18): AMBRA1 ATG10 ATG16L1 ATG2B ATG4C ATG4D ATG5 ATG7 ATG9B CALCOCO2 GABARAPL1 HMOX1 LAMP1 NQO1 SQSTM1 ULK1 ULK2 WIPI2
